Paper: PMC10846560
Gene lists read by software from the paper's tables and supplementary files (Rummagene). Names were converted to human gene symbols, whatever the organism studied; row order is not kept.

Column: pr3c00289.nxml-Table_1-protein_category
Genes (17): HSPE1, MID1, AKT1, APP, PPP2R1A, HSD17B10, NEDD4, PSEN1, PRDX6, PRKN, CREB3, FLNA, GSK3B, ATP13A2, COPS5, YWHAE, CSNK2B

Column: pr3c00289.nxml-Table_1-degree_centrality
Genes (19): UBE2I, COPS5, NEDD4, ATXN1, PSEN1, PPP2R1A, HSD17B10, FLNA, HSPB1, ATP13A2, APP, LMNA, CREB3, GSK3B, PRKN, CSNK2B, YWHAE, REL, VKORC1

Column: pr3c00289_si_005.pdf-8-Protein
Genes (18): MAPK14, DOLK, ALDOA, ATP1A1, JAK2, APOE, TSC1, SOD2, CREB3, GJB2, PRDX6, VEGFA, YWHAZ, HSPB1, AKT1, COL5A1, SDHB, VCAM1

Column: pr3c00289_si_005.pdf-9-APP
Genes (11): NEDD4, REL, ATP13A2, HMGB1, PRKN, LMNA, ATXN1, RELA, FLNA, PSEN1, VKORC1
